Paper: PMC7244579 (part 3 of 8)
Source: Rummagene, which extracts columns of genes from supplementary tables. Genes are given as human symbols even where the study used another organism, and not in the table's order.

Column: 41467_2020_16327_MOESM6_ESM.xlsx-Sheet1-Unnamed_8
Caption: the expression of differentially expressed genes (DEG) from all RNA-seq time points (Supplementary Data **3**)  Supplementary Data 3
Genes (1534): AASS, ABCB1, ABCC6, ABRAXAS1, ABTB2, ACAA1, ACAP1, ACE2, ACO1, ACOT7, ACOT9, ACP2, ACSS3, ACTR3B, ACTRT2, ACY3, ADAMTS15, ADAMTS5, ADAMTS6, ADAMTS9, ADAP2, ADAR, ADAT3, ADCY8, ADGRD1, ADHFE1, ADM, ADPRH, ADPRS, ADRB2, ADSS1, AGAP1, AGBL2, AGMAT, AGO2, AGRN, AGT, AHNAK2, AIDA, AIF1L, AKAP12, AKAP19, AKAP3, AKAP7, AKNA, AKR1C1, ALPK1, AMBRA1, AMER1, AMER2, ANGPTL6, ANK2, ANKFY1, ANKIB1, ANKRD13B, ANKS1B, ANO5, ANO7, ANXA2R, ANXA6, ANXA9, AOX1, AP3B1, APBA1, APBA2, APLN, APOBEC3B, APOBEC3C, APOBEC3D, APOBEC3F, APOBEC3G, APOL1, APOL2, APOL3, APOL6, APPL2, ARHGAP27, ARHGAP31, ARHGAP33, ARHGEF10, ARID5A, ARL10, ARL14, ARL9, ARLN, ARMCX1, ARMCX4, ARPC4-TTLL3, ARRB1, ARRDC3, ARSB, ARSJ, ASAH2, ASAH2B, ASB1, ASB9, ASCC3, ASGR2, ASIC1, ASIC2, ASPHD2, ASPNAT, ASTN1, ATF3, ATOH7, ATOX1, ATP10D, ATP11C, ATP6V0A1, ATP6V1C2, ATP6V1E2, ATXN1, ATXN7, AZI2, B2M, B3GALNT1, B3GALT1, B3GNT5, B3GNT9, BACE2, BACH2, BANK1, BARD1, BATF2, BAZ1A, BAZ2A, BBX, BCL2, BCO1, BCO2, BDKRB2, BET1, BHLHE22, BIRC2, BIRC3, BLTP3A, BLZF1, BMP2, BMPR2, BOC, BOLA3, BRCA2, BRI3BP, BRWD3, BSCL2, BST2, BTBD8, BTC, BTN1A1, BTN2A1, BTN2A2, BTN3A1, BTN3A2, BTN3A3, C10orf105, C11orf52, C11orf87, C15orf61, C16orf54, C17orf67, C1GALT1C1, C1QL3, C1R, C2, C22orf42, C2CD4A, C3orf52, C4A, C4B, C4orf33, C5orf15, C6orf62, CA10, CA11, CACNA1G, CACNG5, CADM3, CADPS2, CALCOCO2, CALM3, CAPS2, CAPSL, CARD8, CARMIL1, CASP4, CASP7, CASP8, CAST, CAV2, CAVIN4, CBLN2, CCBE1, CCDC125, CCDC150, CCDC158, CCDC183, CCDC40, CCDC68, CCDC69, CCDC71L, CCDC78, CCDC85A, CCDC9, CCN2, CCNE1, CCSER1, CD164, CD274, CD2AP, CD36, CD44, CD47, CD68, CD74, CDC26, CDCP1, CDH1, CDH16, CDH20, CDH6, CDK17, CDK18, CDK6, CDKL5, CEACAM1, CEBPB, CEBPD, CELF5, CELSR1, CEMIP, CEMP1, CEP164, CEP57L1, CERK, CERS1, CES2, CFAP157, CFAP263, CFAP54, CFAP65, CFB, CFLAR, CGB7, CHAC1, CHD8, CHMP4A, CHMP5, CHORDC1, CHRM3, CHRNA4, CHRNB1, CHST1, CHST11, CHST7, CHST8, CIART, CIMAP1B, CIRSR, CITED2, CKS1B, CLDN23, CLIC5, CLIP3, CLIP4, CLMP, CLN3, CLN8, CLTRN, CMC1, CMPK2, CMTM4, CMTR1, CNN3, CNP, CNTF, COASY, COL1A1, COL27A1, CORO2B, CP, CPEB1, CPEB2, CPEB3, CPM, CR1L, CR2, CREBRF, CREM, CRHBP, CRIM1, CRYGC, CRYGD, CSAG1, CSF1, CSNK1G1, CSPG5, CSRNP1, CSRNP2, CTBS, CTH, CTNNBL1, CTRL, CTSO, CTSS, CUEDC1, CUL4B, CWF19L1, CX3CL1, CXCL1, CXCL10, CXCL11, CXCL16, CXCL2, CXCL3, CXCL6, CXCL8, CXorf38, CYLD, CYP2J2, CYP4V2, CYS1, CYSLTR2, CYSRT1, CYTH1, CYTIP, DAB2IP, DAPK2, DBF4B, DCBLD1, DCLK2, DCLK3, DCLRE1C, DCP1A, DDIT3, DDN, DDO, DDX60, DDX60L, DECR1, DENND2B, DENND2D, DENND3, DEPTOR, DES, DGKE, DGKG, DGLUCY, DHX58, DIPK2A, DISC1, DLEC1, DLL1, DMBT1, DNAJA1, DNAJC15, DNAJC25-GNG10, DNPEP, DPYD, DRAM1, DRAP1, DRC1, DRC5, DSEL, DTX2, DTX3L, DUSP10, DUSP16, DUSP7, DYNC1H1, DYNLT1, EARS2, ECE1, ECPAS, EDA, EDEM2, EDN3, EFHB, EFNA1, EFNA2, EFNA4, EFR3A, EHD4, EID3, EIF2AK2, ELAVL2, ELF1, ELF3, ELFN2, ELK1, ELK3, ELK4, ELOVL3, ELOVL7, EMB, EMC7, EMC9, EMX1, ENDOD1, ENTPD6, ENTREP3, EPCIP, EPSTI1, ERAP1, ERAP2, ERC2, ERICH3, ERP44, ERVK3-1, ESRRG, ETS2, ETV4, ETV6, ETV7, EVA1A, EXOC3L1, EXOC3L4, EXOSC9, EXT1, FAAH2, FABP1, FAM110C, FAM111A, FAM131C, FAM135A, FAM168B, FAM171A1, FAM171A2, FAM181B, FAM184B, FAM20C, FAM216A, FAM227A, FAM229B, FAM3B, FAM76A, FAM78B, FAM81A, FARP1, FAS, FAT1, FBXO6, FBXO7, FCHO1, FEV, FGB, FGD6, FGF9, FGFR2, FGG, FGL1, FHOD1, FITM2, FLG, FLT3LG, FMN1, FMR1, FN1, FNDC5, FOXE1, FOXP2, FRAS1, FREM1, FRMD3, FRRS1, FUT9, FYCO1, FYTTD1, G6PC2, GAB1, GABPB2, GABRA5, GADD45B, GALM, GALNT3, GANC, GAREM1, GAREM2, GATD1, GBGT1, GBP1, GBP2, GBP3, GBP4, GBP5, GCA, GCH1, GCLM, GCNT2, GCNT3, GCNT4, GDF10, GDI2, GIMAP2, GJB1, GJC3, GLIPR2, GLRA3, GLRX, GLUD2, GMPR, GNAL, GNB4, GNG4, GNG5, GOLGA6L4, GOLGA8F, GOLGA8G, GOLGA8R, GPATCH11, GPBP1, GPD2, GPM6A, GPR119, GPR142, GPR143, GPR146, GPR156, GPR158, GPR179, GPR180, GPR37, GPR39, GPR6, GPR63, GPR68, GPRIN2, GPSM1, GRAMD1C, GRAMD2A, GRAP2, GRB10, GRIK3, GRIN1, GRIN2A, GRINA, GRM8, GRPR, GSAP, GSDMB, GSDMD, GSTK1, GSTO1, GTF2B, GTPBP1, GTPBP2, H2AC18, H2AC19, H2BC11, H2BC5, H4C14, H4C15, HABP2, HAL, HAP1, HAPLN3, HBEGF, HDX, HEG1, HELB, HELZ2, HERC5, HERC6, HERPUD1, HERPUD2, HEXD, HFE, HHAT, HHIPL1, HIC1, HIP1, HIRA, HIVEP1, HIVEP2, HLA-A, HLA-B, HLA-C, HLA-E, HLA-F, HMGCS2, HNF4G, HNMT, HNRNPLL, HPDL, HPSE, HRK, HRNR, HSCB, HSD3B7, HSF4, HSH2D, HSPA12A, HSPA5, HTATIP2, HYAL1, HYAL3, IAPP, ID1, ID2, ID3, ID4, IFI16, IFI27, IFI30, IFI35, IFI44, IFI44L, IFI6, IFIH1, IFIT1, IFIT2, IFIT3, IFIT5, IFITM1, IFITM2, IFITM3, IFNAR2, IGDCC4, IGFBP3, IGFLR1, IGSF22, IGSF8, IGSF9, IGSF9B, IKBKE, IL10RA, IL13RA1, IL15, IL16, IL17D, IL17RC, IL17RD, IL18BP, IL18R1, IL22RA1, IL27RA, IL7, IMPA1, IMPDH1, INAFM1, INF2, INHBB, INPP1, INPP4B, INPP5D, INSYN1, INTS12, IPO4, IQGAP2, IQSEC1, IRAK2, IRAK4, IRF1, IRF2, IRF7, IRF8, IRF9, IRS1, ISG15, ISG20, ITGA1, ITGA3, ITGA6, ITGB6, ITIH4, JADE2, JAG1, JAG2, JAK2, JAKMIP1, JUN, KANK2, KARS1, KAT2A, KAT2B, KATNA1, KAZN, KBTBD11, KCNA1, KCNA3, KCNAB2, KCNB1, KCNC1, KCNC2, KCNH1, KCNH8, KCNK13, KCNK3, KCNMA1, KCNMB2, KCNN3, KCNQ3, KCNS3, KCNT2, KCTD1, KCTD14, KDM6A, KIAA0040, KIAA1217, KIAA1614, KIF19, KIF21B, KIF26B, KIF5A, KIF6, KLB, KLF13, KLF4, KLF6, KLHDC7B, KLHL1, KLHL31, KMO, KPNA5, KREMEN1, KRT27, KRT40, KRT8, KRT80, KRTCAP2, KYAT3, L3MBTL4, LACTB, LAMA1, LAMP3, LAP3, LAPTM4A, LAPTM4B, LARS2, LAYN, LCP1, LDLRAP1, LGALS3BP, LGALS8, LGI2, LGMN, LGSN, LHFPL6, LHX4, LIMA1, LINGO1, LIPA, LIPT1, LMO2, LMO4, LMO7, LNPEP, LONRF2, LPAR6, LRATD1, LRATD2, LRCH2, LRFN4, LRIG3, LRP10, LRRC23, LRRC3, LRRC66, LRRC73, LRRIQ4, LRRN1, LRRTM2, LRSAM1, LSR, LURAP1L, LY6E, LYN, LYNX1, LYPD1, LYPD5, LYSMD2, MAF, MAFF, MAGOHB, MAGT1, MAK, MAML2, MANF, MAP2, MAP2K6, MAP3K6, MAP3K8, MAP6, MASTL, MAT2B, MATCAP2, MAX, MBOAT4, MCF2L2, MCL1, MDK, ME2, ME3, MEIOB, MET, MFAP3L, MFSD2A, MGAT5B, MIA2, MIER1, MIPOL1, MITF, MKNK1, MKRN2OS, MLKL, MLLT3, MLLT6, MMAA, MNS1, MOB1A, MOB3C, MOCOS, MOSMO, MOV10, MPP2, MPPE1, MR1, MRAP2, MRLN, MRPL17, MRPL40, MSS51, MST1R, MSX1, MT1E, MT1F, MT1X, MT2A, MTCL2, MTMR10, MTMR11, MTURN, MUC13, MVB12A, MVP, MX1, MX2, MXD4, MXI1, MYCBP2, MYD88, MYL12A, MYLK, MYO15A, MYOCD, N4BP1, N4BP2L1, N4BP3, NABP1, NACC2, NALCN, NALF2, NAMPT, NAPA, NASP, NAT8, NATD1, NBN, NCALD, NCKAP1L, NCMAP, NCOA3, NCS1, NDUFA9, NDUFS4, NECAB2, NECAP1, NECTIN2, NEDD1, NEIL1, NEK6, NEK7, NELL1, NEXN, NFATC2, NFIX, NFKBIA, NFKBIZ, NHERF4, NHS, NIM1K, NKAIN1, NKD1, NKX2-4, NKX3-1, NKX3-2, NLGN1, NLGN4Y, NLN, NLRC3, NLRC5, NME1-NME2, NME7, NMI, NMNAT2, NOD1, NOPCHAP1, NOTCH1, NOTCH3, NOTUM, NPAS1, NPB, NPFFR2, NPY4R, NQO2, NR4A2, NRARP, NRDC, NRG2, NRG4, NRIP2, NRP1, NSG2, NT5C3A, NT5DC2, NT5E, NT5M, NTNG2, NTRK2, NUB1, NUCB1, NUDCD1, NUDT2, NUDT7, NUGGC, NWD1, NYNRIN, OAS1, OAS2, OAS3, OASL, OCLN, OGFR, OLFM1, OLFML1, OLFML3, OLIG1, OPTN, OTUD3, OTUD4, OVOL1, OXCT2, OXER1, OXTR, P2RX6, P2RY1, PABIR3, PADI2, PAGR1, PALM3, PANX1, PARD6G, PARP10, PARP12, PARP14, PARP3, PARP4, PARP8, PARP9, PATL1, PAX5, PBDC1, PCDH1, PCDH10, PCDH17, PCDH20, PCDHAC2, PCDHB3, PCDHGB7, PCDHGC4, PCGF5, PDE1A, PDE4B, PDE4DIP, PDE8B, PDIA4, PDIA6, PDK4, PDXK, PDXP, PEG3, PELI3, PELO, PET117, PEX5L, PFKP, PGAP1, PGGHG, PGM5, PHF11, PI4K2B, PIANP, PIK3AP1, PIK3CA, PIK3IP1, PIK3R3, PIM2, PLA1A, PLA2G4C, PLA2G4F, PLAAT3, PLAAT4, PLAC8, PLCB3, PLCD1, PLCH1, PLCL1, PLEKHA4, PLEKHA7, PLEKHF2, PLEKHG1, PLEKHG5, PLEKHG7, PLGRKT, PLK2, PLOD2, PLPP3, PLPPR4, PLPPR5, PLSCR1, PLSCR4, PLXNA4, PLXNC1, PLXND1, PMAIP1, PMF1-BGLAP, PML, PNPLA3, PNPT1, PODXL, POU3F2, POU4F2, POU6F2, PPA1, PPFIA2, PPFIA4, PPIC, PPM1K, PPP1R1A, PPP1R3B, PPP2R2A, PPP2R2B, PPP2R2C, PPP2R5B, PREX1, PRKCA, PRKCE, PRKCQ, PRKD2, PRMT7, PROCA1, PROCR, PROS1, PROX1, PRPH, PRR15, PRR18, PRR7, PRRG1, PRRG4, PRSS23, PRSS53, PRTG, PSD3, PSMA2, PSMA3, PSMA4, PSMA5, PSMA6, PSMB10, PSMB3, PSMB8, PSMB9, PSME1, PSME2, PTCH2, PTCHD4, PTGFRN, PTK2B, PTPRE, PTPRK, PTPRZ1, PXDC1, PXK, PXMP4, PYGO1, QKI, RAB11FIP4, RAB19, RAB20, RAB24, RAB26, RAB2B, RAB39A, RAB8B, RABGAP1L, RAC2, RAD9A, RAMP3, RAPGEF5, RAPGEFL1, RASD1, RASGEF1A, RASGEF1B, RASGRF1, RASGRF2, RASGRP1, RASGRP3, RASSF6, RBBP6, RBCK1, RBFOX1, RBFOX3, RBM11, RBM43, RBM7, RBX1, RCCD1, RCN1, RDH12, REEP1, REEP6, RELL1, RELN, RET, RFLNB, RFX5, RGL4, RGMA, RGN, RGS1, RGS20, RGS22, RGS4, RGS7BP, RHBDD1, RHBDF2, RHEBL1, RHOC, RIGI, RIMKLB, RIN2, RIPK1, RIPK2, RIPOR2, RMC1, RMI2, RNASEL, RNASET2, RND3, RNF112, RNF114, RNF122, RNF125, RNF144B, RNF19B, RNF207, RNF213, RNF24, RNF31, RNF43, RNF7, ROR1, RORB, RPH3A, RPS6KA5, RPS6KC1, RRAGC, RSAD2, RSPH4A, RTP4, RUBCN, RUFY4, RUSC1, S100A13, S100A6, S1PR2, SACK1B, SACS, SAMD11, SAMD4A, SAMD9, SAMD9L, SAMHD1, SAPCD2, SAT1, SATB1, SCAMP1, SCARA3, SCARB2, SCIN, SCLT1, SCLY, SCML4, SCN2A, SCN5A, SCN7A, SCN9A, SCO1, SDC3, SDF2L1, SEC16B, SECTM1, SELENOK, SELL, SEMA3A, SEMA6C, SEMA6D, SERPINB1, SERPINB9, SERTAD1, SERTAD4, SERTM2, SETX, SFMBT2, SFTPA1, SFXN5, SGCD, SH2B3, SH3BGRL, SH3BP2, SH3BP4, SH3GL3, SHFL, SHISA5, SHISA7, SHOX2, SHROOM3, SIAH2, SIDT1, SIK1, SIM2, SIX1, SIX4, SIX5, SLC10A5, SLC12A7, SLC15A3, SLC16A12, SLC17A1, SLC17A8, SLC17A9, SLC18A3, SLC18B1, SLC22A4, SLC25A19, SLC25A28, SLC26A4, SLC2A12, SLC32A1, SLC35F3, SLC37A1, SLC37A3, SLC37A4, SLC38A4, SLC44A5, SLC45A1, SLC47A1, SLC7A11, SLC8A1, SLC9C1, SLCO5A1, SLFN11, SLFN12, SLFN5, SLIT2, SMAD1, SMARCA5, SMCHD1, SMG7, SMIM14, SMIM18, SMKR1, SMLR1, SMO, SMPD3, SMTN, SNTG2, SNX2, SNX6, SNX7, SOCS1, SOCS7, SORL1, SOX8, SP100, SP110, SP140L, SPATA13, SPATS2L, SPIN2A, SPIN2B, SPINK1, SPMIP4, SPNS2, SPRY1, SPSB1, SPSB4, SPTBN4, SQOR, SRCIN1, SRY, STAC, STAP2, STARD4, STARD5, STAT1, STAT2, STAT3, STAT4, STEAP3, STIMATE, STIMATE-MUSTN1, STK24, STK3, STOML1, STX17, SULT1A1, SUOX, SYCE3, SYNE3, SYNGR1, SYNJ2BP, SYNM, SYNPO2, SYT17, SYT2, SYTL2, SYTL3, TAFA5, TANK, TAP1, TAP2, TAPBP, TAPBPL, TBC1D14, TBC1D3C, TBC1D3F, TBC1D3G, TBC1D3H, TBK1, TBX1, TBX15, TCAF2, TCEANC, TCF3, TCF4, TCF7, TCP11X2, TDRD7, TENT5A, TEP1, TESK2, TFCP2L1, TGFBR2, TGIF1, TGIF2, THSD1, THSD4, THSD7A, THTPA, TICAM1, TIPE1, TIPIN, TJP2, TLE4, TLE6, TLK2, TLL2, TLN2, TLR1, TLR3, TM4SF5, TMED7-TICAM2, TMEFF1, TMEM106A, TMEM107, TMEM117, TMEM140, TMEM151A, TMEM160, TMEM176A, TMEM176B, TMEM179B, TMEM219, TMEM229B, TMEM236, TMEM255A, TMEM266, TMEM38A, TMEM62, TMEM72, TMEM86B, TMEM91, TMOD1, TMSB10, TMTC2, TMX1, TNFAIP3, TNFRSF11A, TNFRSF14, TNFSF10, TNFSF12, TNFSF13, TNFSF13B, TNK2, TNN, TNS1, TOR1AIP2, TOX2, TP73, TPH1, TPPP3, TPRN, TRAF5, TRAFD1, TRANK1, TREX1, TRIM14, TRIM21, TRIM22, TRIM25, TRIM26, TRIM34, TRIM38, TRIM45, TRIM5, TRIM56, TRIM69, TRIM9, TRIP12, TRPM6, TRPM8, TRPV1, TSSK2, TTBK2, TTC21A, TTC32, TTC38, TTC39B, TTLL6, TUBE1, TXNL4B, TYMP, TYRO3, UAP1L1, UBA6, UBA7, UBALD2, UBE2L6, UBE2O, UBE2QL1, UBFD1, UBR2, UBXN2A, UHMK1, ULBP1, UNC93B1, USF1, USP15, USP18, USP25, USP33, USP42, UTRN, UVRAG, VAMP5, VAMP8, VAT1, VCAN, VCPIP1, VNN1, VPS13C, VWA3B, VWA5B1, WARS1, WBP4, WDFY1, WDR49, WDR86, WFDC2, WHAMM, WIPI1, WNK2, WSCD2, XAF1, XIAP, XPNPEP3, XRN1, XYLT1, YBX2, YEATS2, YIPF1, YPEL1, ZBP1, ZBTB18, ZBTB33, ZBTB42, ZBTB7C, ZC3H12A, ZC3HAV1, ZCCHC2, ZDHHC3, ZEB1, ZEB2, ZFAND2A, ZFP36L1, ZFYVE26, ZMAT3, ZMAT4, ZNF107, ZNF177, ZNF185, ZNF224, ZNF267, ZNF273, ZNF385D, ZNF391, ZNF423, ZNF488, ZNF503, ZNF577, ZNF600, ZNF608, ZNF618, ZNF620, ZNF653, ZNF704, ZNF778, ZNF804A, ZNF831, ZNFX1, ZRSR2, ZSWIM4, ZYG11A

Column: 41467_2020_16327_MOESM6_ESM.xlsx-Sheet1-Unnamed_14
Caption: the expression of differentially expressed genes (DEG) from all RNA-seq time points (Supplementary Data **3**)  Supplementary Data 3
Genes (1282): ABAT, ABCC9, ABTB2, ACBD4, ACE2, ACO1, ACOT1, ACP2, ACTRT2, ACY3, ADAMTS6, ADAMTS8, ADAMTS9, ADAR, ADCY8, ADGRB2, ADISSP, ADM, ADM2, ADPRH, AEBP1, AGAP1, AGBL2, AGO1, AGR2, AGRN, AHCY, AHNAK2, AJM1, AK4, AKAP3, AKAP7, ALDH2, ALPK1, ALPK3, ALS2, AMBRA1, AMER1, AMER2, AMOTL1, ANAPC15, ANGPTL3, ANGPTL6, ANKAR, ANKFY1, ANKHD1-EIF4EBP3, ANKIB1, ANKRD18B, ANKRD23, ANKRD29, ANKRD9, ANLN, ANO9, ANP32E, ANXA2, ANXA2R, ANXA6, APBA2, APLN, APOA4, APOBEC3B, APOBEC3D, APOBEC3F, APOBEC3G, APOF, APOL1, APOL2, APOL3, APOL6, ARB2A, ARHGAP19, ARHGAP27, ARHGAP28, ARHGAP31, ARID3A, ARID5A, ARL10, ARL14, ARMCX1, ARRDC2, ARRDC3, ARSJ, ASB1, ASIC2, ASPM, ASPNAT, ASS1, ATF3, ATF4, ATF5, ATP10D, ATP11C, ATP5PB, ATP6V1B1, ATP8A2, ATPSCKMT, ATRIP, ATXN1, ATXN7, AURKA, AZI2, B2M, B3GALT1, B3GNT5, BACE2, BACH2, BANK1, BARD1, BATF2, BAZ1A, BBOX1, BCAT1, BCL3, BCO1, BDH2, BDKRB2, BHLHE41, BHMT2, BIK, BIRC2, BIRC3, BIRC5, BLTP3A, BLZF1, BMP2, BOC, BRCA2, BRD2, BRI3BP, BST2, BTBD19, BTC, BTN2A1, BTN2A2, BTN3A1, BTN3A2, BTN3A3, BUB1B, C10orf105, C11orf21, C11orf52, C17orf67, C1R, C2, C2CD4A, C2orf76, C3orf52, C4A, C4B, C4orf33, C6orf141, C6orf62, CACNA2D1, CACNB4, CADM2, CADPS2, CALR, CAMKV, CAPS2, CARS1, CASP4, CASP7, CASP8, CAV2, CBFA2T3, CBLN2, CBS, CBX5, CCDC136, CCDC167, CCDC180, CCDC184, CCDC34, CCDC69, CCDC71L, CCDC74A, CCDC74B, CCDC78, CCDC88B, CCN2, CCNA1, CCNA2, CCNB1, CCNB1IP1, CCNB2, CCNE1, CCNF, CD274, CD44, CD47, CD68, CD74, CDC20, CDC42BPG, CDCA3, CDCA8, CDH20, CDH23, CDH6, CDHR5, CDK17, CDK18, CDK6, CDKN1A, CDKN1C, CDKN3, CDS2, CEACAM1, CEBPB, CELF5, CEMIP, CEND1, CENPA, CENPE, CENPF, CENPI, CENPX, CEP55, CEP78, CERK, CFAP157, CFAP251, CFAP65, CFB, CFLAR, CHAC1, CHD6, CHMP4A, CHMP5, CHRM4, CHRNA3, CHRNA4, CHRNB1, CHRNB4, CHST8, CIBAR2, CIMAP1B, CISH, CIT, CLDN23, CLEC11A, CLIC5, CLIP3, CLIP4, CLMP, CLN3, CLN8, CLSTN2, CLTRN, CLVS1, CMC1, CMC4, CMPK2, CMTM1, CMTM4, CMTR1, CNNM1, CNP, CNTF, CNTN1, CNTNAP2, CNTNAP4, COL1A1, COL23A1, COL24A1, COL8A2, COLQ, CORO2A, CORO2B, CP, CPEB2, CPLX1, CPNE4, CR1L, CR2, CREBRF, CRYBG1, CRYGD, CRYL1, CSF1, CSPG5, CTH, CTRL, CTSO, CTSS, CTTNBP2, CUEDC1, CX3CL1, CXCL1, CXCL10, CXCL11, CXCL16, CXCL2, CXCL3, CXCL6, CXCL8, CXorf38, CYP2J2, CYP46A1, CYP4F2, CYRIA, CYS1, CYSLTR2, CYTH1, CYTIP, DAB2IP, DARS2, DBF4B, DCLK1, DCLK3, DCLRE1C, DDIT3, DDO, DDX60, DDX60L, DEGS2, DENND2B, DENND2D, DENND3, DEPDC1, DEPDC1B, DEPTOR, DFFA, DGKE, DGKG, DGLUCY, DHFR, DHX58, DISC1, DLGAP5, DMBT1, DNAH6, DNAH7, DNAI3, DNAJA1, DNASE2, DNPEP, DPYSL3, DPYSL5, DRAM1, DTNA, DTX3L, DUSP10, DUSP16, DUSP5, DUSP9, DYNLL2, DYNLT1, EAF2, ECM2, ECT2, EDA, EDEM2, EEF1A1, EEF1B2, EEF1G, EEF2, EFCAB11, EFNA2, EFNA4, EHD4, EHF, EIF2AK2, EIF3F, EIF3L, EIF4EBP2, ELF1, ELF3, ELK4, ELMOD2, EMP2, ENDOD1, ENHO, ENTPD6, EPB41L2, EPCIP, EPSTI1, ERAP1, ERAP2, ERC2, ERVK3-1, ETS2, ETV2, ETV6, ETV7, EVA1A, EXOC3L1, EXOC3L4, EXOSC5, EXT1, F3, FAABTP, FAIM2, FAM110C, FAM168B, FAM171A1, FAM181B, FAM184B, FAM187A, FAM20B, FAM227A, FAM3B, FAM76A, FAM81A, FARP1, FAS, FBXO43, FBXO6, FCHSD1, FGB, FGF9, FGFR2, FITM2, FKBP11, FMN1, FMR1, FNIP1, FOSL2, FREM1, FRRS1, FRY, FUT9, FYCO1, GABARAPL1, GABPB2, GADD45B, GALM, GALNT6, GAN, GANC, GAREM2, GATD1, GBP1, GBP2, GBP3, GBP4, GC, GCA, GCNT2, GCNT3, GCNT4, GDA, GHR, GIMAP2, GJC2, GJC3, GMIP, GMPR, GNB3, GNB4, GNG4, GOLGA8G, GPAM, GPATCH2L, GPC1, GPM6A, GPR158, GPR180, GPR37, GPR42, GPT, GPX2, GRAMD1C, GRAMD2A, GRAP, GRB10, GRIN1, GRIN2A, GRINA, GRM8, GSAP, GSDMB, GSDMD, GSG1, GSTM2, GTF2B, GTPBP1, GTPBP2, GUCY1A1, H1-0, H1-2, H2AC25, H2AJ, H2AZ2, H2BC11, H2BC18, H2BC5, H3C14, H3C15, HABP2, HBEGF, HCN1, HCN2, HDX, HEG1, HELB, HELZ2, HERC5, HERC6, HERPUD1, HFE, HHIPL1, HIC1, HIPK2, HIRA, HIVEP2, HLA-A, HLA-B, HLA-C, HLA-E, HLA-F, HMGB3, HMMR, HPDL, HPSE, HSD17B14, HSDL2, HSH2D, HSPA5, HTATIP2, IBA57, ID1, ID3, ID4, IDS, IER3, IFI16, IFI27, IFI30, IFI35, IFI44, IFI44L, IFI6, IFIH1, IFIT1, IFIT2, IFIT3, IFIT5, IFITM1, IFITM2, IFITM3, IFT56, IGDCC3, IGDCC4, IGF2, IGFALS, IGFBP4, IL11RA, IL15, IL16, IL17RC, IL18R1, IL1RAP, IL20RA, IL22RA1, IL7, ILDR2, IMMP1L, INCENP, INHA, INHBB, INHBE, INPP1, INPP4B, INPP5D, INS-IGF2, INSYN1, IRAK2, IRF1, IRF2, IRF5, IRF7, IRF9, IRS1, IRX5, ISG15, ISG20, ITGA3, ITGAE, ITIH2, ITIH4, JADE2, JAG1, JAK2, JMJD7, JUN, KAT2A, KATNAL2, KCNC2, KCNJ2, KCNK13, KCNMA1, KCNMB2, KCNMB3, KCNRG, KCNT2, KCTD14, KDELR3, KIAA0040, KIAA1217, KIAA1614, KIF14, KIF18B, KIF20A, KIF21B, KIF23, KIF26B, KIF27, KIF4A, KIF5C, KIF6, KLB, KLF13, KLF4, KLHL1, KLHL41, KMT2D, KREMEN1, KRT10, KYAT1, LAMP3, LAP3, LBH, LBX2, LCN10, LDAF1, LEPR, LFNG, LGALS2, LGALS3BP, LGALS8, LGI2, LGMN, LHFPL6, LIME1, LIMS2, LIPA, LMTK3, LNPEP, LNPK, LONRF2, LRATD2, LRCH2, LRP10, LRP4, LRRC27, LRRC45, LRRC66, LRRC75A, LRRD1, LRRN3, LRRTM2, LRSAM1, LTBP1, LTBP2, LURAP1L, LY6E, LYN, LYPD5, LYRM7, LYSMD2, MACROD2, MAFF, MAK, MALRD1, MAMDC4, MAML2, MAMLD1, MAP2K6, MAP3K20, MAP3K8, MAP6, MASTL, MATN1, MAX, MBNL3, MCF2L2, MDK, MET, METRN, MGAM2, MIPOL1, MIS18A, MITF, MKNK1, MKRN2OS, MLKL, MMEL1, MMP23B, MMRN1, MOCOS, MOV10, MR1, MRAP2, MRFAP1L2, MRLN, MSS51, MST1R, MSX1, MT1E, MT1F, MT1X, MT2A, MT3, MTF1, MTMR11, MTURN, MUC1, MUC13, MVB12A, MVP, MX1, MX2, MYBPC2, MYD88, MYLK, MYO5A, MYZAP, N4BP1, N4BP2L1, NAA80, NALCN, NAMPT, NANOS1, NAP1L1, NAP1L3, NAPA, NAT1, NAT8, NBN, NCALD, NCAN, NCAPD2, NCKAP1L, NCS1, NDC1, NDUFAF8, NECTIN2, NEDD4, NEGR1, NEK2, NEK8, NELL2, NFAM1, NFATC2, NFIX, NFKB2, NFKBIA, NFKBIZ, NID2, NKAIN2, NKX3-1, NLGN2, NLRC5, NMI, NOD1, NOSTRIN, NOTCH1, NOTUM, NPFFR2, NPIPB5, NPNT, NPY4R, NR1H4, NR4A1, NR4A2, NR5A2, NRARP, NRG2, NRP1, NSMF, NT5C3A, NT5DC2, NT5E, NTN3, NUB1, NUDT3, NUF2, NUGGC, NUMBL, NWD1, OAS1, OAS2, OAS3, OASL, OCLN, OGFR, OIP5, OLFM1, OLFML3, OPLAH, OPTN, OR2A4, OR2A7, OSBP2, OSGIN1, OTUD3, OTUD4, OVOL1, OXCT1, P4HA3, PABIR3, PABPN1L, PADI2, PAIP2B, PALM3, PARD6G, PARP10, PARP12, PARP14, PARP3, PARP4, PARP8, PARP9, PATL2, PCDH17, PCDHA10, PCDHAC2, PCDHB3, PCDHGA11, PCDHGC4, PCGF5, PCYOX1, PDE1A, PDIA4, PDIA5, PEAR1, PEX5L, PGGHG, PHF11, PHF19, PIF1, PIK3AP1, PIK3R2, PIMREG, PITPNM2, PIWIL4, PLA1A, PLA2G12A, PLA2G4C, PLAAT3, PLAAT4, PLCD1, PLCH1, PLCH2, PLCXD1, PLEKHA2, PLEKHA4, PLEKHA7, PLEKHG1, PLEKHG7, PLGLB1, PLGLB2, PLK1, PLPP3, PLSCR1, PLXND1, PMF1-BGLAP, PML, PNPT1, POLR3G, POU2F2, POU4F2, PPFIA2, PPIB, PPIC, PPM1K, PPP1R16B, PPP2R2A, PPP2R2C, PPP2R5B, PRADC1, PRAME, PRC1, PREX1, PRKAR2A, PRKCA, PRKCE, PRKCQ, PRKD2, PRKX, PROCR, PRPH, PRR11, PRR15, PRR18, PRRG1, PRRG4, PRXL2B, PSD3, PSMB10, PSMB8, PSMB9, PSME1, PSME2, PTCH2, PTP4A3, PTPRF, PTRH1, PXDC1, PXK, PXMP4, PYCR1, PYGO1, QKI, QTMAN, RAB11FIP4, RAB19, RAB26, RAB3B, RAB40B, RABGAP1L, RAD9A, RASA4B, RASAL1, RASD1, RASGEF1A, RASGRP1, RASGRP3, RASL11B, RASSF6, RBCK1, RBFOX1, RBM11, RBM43, RBP5, RCN1, REEP1, REEP6, RELB, RELL1, REPS2, RFLNB, RFX5, RGS1, RGS16, RGS22, RGS4, RGS7BP, RHBDD3, RHBDF2, RIGI, RIMBP3C, RIMKLB, RIMS4, RINL, RIPK1, RIPK2, RIPOR2, RNASEL, RNASET2, RND3, RNF125, RNF182, RNF19B, RNF213, RNF31, RNF43, RPH3A, RPL15, RPL21, RPL22, RPL23, RPL3, RPL4, RPL5, RPL6, RPL7, RPLP0, RPS2, RPS21, RPS23, RPS3A, RPS4X, RPS6, RPS6KC1, RPS7, RPSA, RSAD2, RSPH4A, RTP4, RTP5, RUFY4, RUMY1, RUMY2, RUMY4, RXRG, S100A6, S1PR2, SACK1B, SACK1D, SACS, SAMD13, SAMD4A, SAMD9, SAMD9L, SAMHD1, SAPCD2, SAT1, SCARA3, SCD5, SCLT1, SCLY, SCML4, SCN2A, SCN7A, SCN8A, SDF2L1, SEC16B, SECTM1, SELL, SEMA6D, SEPTIN6, SERINC5, SERPINB9, SERPINH1, SERTAD1, SERTAD4, SERTM2, SESTD1, SETX, SGCD, SGMS2, SGO2, SH2D4A, SH3BGRL, SH3GL3, SHC4, SHFL, SHISA4, SHISA5, SHOX2, SIDT1, SIK1, SIM2, SIRPB1, SIX1, SIX4, SIX5, SLC10A5, SLC12A1, SLC12A7, SLC15A3, SLC16A10, SLC17A1, SLC18A3, SLC22A4, SLC25A28, SLC25A6, SLC26A4, SLC2A12, SLC30A1, SLC39A10, SLC45A2, SLC4A4, SLC67A1, SLC6A16, SLC6A17, SLC7A11, SLC7A5, SLC8A1, SLCO5A1, SLFN5, SMAD1, SMCHD1, SMG7, SMLR1, SMO, SMPD3, SOCS1, SORL1, SOX8, SP100, SP110, SP140L, SPATA6L, SPATS2L, SPDYA, SPG11, SPINK1, SPMIP4, SPOCK2, SPRING1, SPSB1, SPSB4, SRD5A3, SSC5D, ST14, ST3GAL4, ST6GALNAC3, ST8SIA5, STAP2, STARD4, STARD5, STAT1, STAT2, STAT3, STAT4, STX17, SUMF1, SUN1, SWI5, SYCE3, SYCP2, SYNE3, SYNGAP1, SYNGR3, SYNPO, SYNPO2, SYNPR, SYT2, SYTL3, TAFA5, TANK, TAP1, TAP2, TAPBP, TAPBPL, TARS1, TAS1R3, TBC1D14, TBC1D16, TBX15, TCAF2, TCF3, TCF7, TDRD7, TEC, TENT5A, TFCP2L1, TFRC, TGIF1, TGIF2-RAB5IF, THSD1, THSD7A, TICAM1, TIMP3, TIPE1, TLK2, TLL2, TLN2, TLR1, TLR3, TM6SF1, TMA7, TMEM106A, TMEM106C, TMEM107, TMEM140, TMEM229B, TMEM236, TMEM26, TMEM268, TMEM62, TMSB15A, TNFAIP3, TNFRSF10B, TNFRSF14, TNFRSF25, TNFSF10, TNFSF13, TNFSF13B, TOGARAM2, TOMM20, TOP2A, TP73, TPH1, TPH2, TPM2, TPT1, TPX2, TRADD, TRAFD1, TRANK1, TRDN, TREX1, TRIM14, TRIM21, TRIM22, TRIM25, TRIM26, TRIM29, TRIM34, TRIM38, TRIM5, TRIM56, TRIM69, TRIQK, TROAP, TRPM6, TRPM8, TRPV1, TTC3, TTC39B, TUBA8, TUBB1, TUBB3, TUBE1, TXNDC11, TYMP, UBA6, UBA7, UBE2C, UBE2L6, UBE2QL1, UBR2, UGT2B4, ULBP1, UNC5A, UNC93B1, USP18, USP22, USP25, UTRN, VAMP5, VAPB, VASH2, VAT1, VCAN, VCF2, VCPIP1, VEGFD, VNN1, VWDE, WARS1, WBP1, WBP4, WDR31, WDR49, WHAMM, WHRN, WIPI1, WNT5B, WSCD2, XAF1, XAGE1A, XRN1, YEATS2, ZBP1, ZBTB2, ZBTB42, ZC2HC1C, ZC3H12A, ZC3HAV1, ZCCHC2, ZDHHC11B, ZFAND1, ZFAND2A, ZFTA, ZFYVE26, ZIM2, ZMAT3, ZMYND10, ZNF107, ZNF185, ZNF267, ZNF385D, ZNF391, ZNF418, ZNF423, ZNF433, ZNF442, ZNF460, ZNF503, ZNF577, ZNF600, ZNF610, ZNF620, ZNF625, ZNF653, ZNF687, ZNF701, ZNF704, ZNF75D, ZNF778, ZNF808, ZNF816, ZNF83, ZNFX1, ZPLD1, ZRSR2, ZSCAN23
